Gene lists read by software from the paper's tables and supplementary files (Rummagene). Names were converted to human gene symbols, whatever the organism studied; row order is not kept.

Genes (10): ACTG2, CTSZ, HNRNPA1, HYOU1, MYO5A, NPM1, P4HB, PPFIA4, PRPH, RAB11B
Column: v1.xml-Table_1-Raloxifene

Genes (10): ABCC12, DNAJA2, LRRK2, MYL6B, MYO15A, MYO15B, MYO5A, PYGB, RPLP0, SMC3
Column: v1.xml-Table_1-Unnamed_5

Genes (10): AFG2A, CTSD, DHCR24, EGFR, KDM2A, KDM2B, POLD1, USP14, USP32, USP5
Column: v1.xml-Table_1-Unnamed_8

Genes (10): CTSD, CTSZ, HYOU1, MAOB, PGR, PPP1CA, RAB11B, RAB13, SCN2A, USP32
Column: v1.xml-Table_2-Sorafenib

Genes (10): ABCC12, ADK, CDCA2, DNAJA2, EIF4A2, PPP1CA, PYGB, RAB1B, SMC3, USP7
Column: v1.xml-Table_2-Unnamed_4

Genes (10): ATAD2, CASP8AP2, CTSD, DHCR24, EGFR, KDM2A, KMT2A, PAFAH1B1, POLE, SCN2A
Column: v1.xml-Table_2-Unnamed_7

Genes (6): BCOR, FKBP9, NGLY1, THUMPD3, TUT4, UFD1
Column: v1.xml-Table_3-Protein

Genes (13): BAZ1A, BCOR, COPG1, DOCK7, FKBP9, HARS2, MARS1, RIDA, RPN2, TFG, THUMPD3, TUT4, UFD1
Column: v1.xml-Table_5-Uniprot_ID

Paper: PMC13664959
